Paper: PMC5517040 (part 40 of 40)
Gene lists read by software from the paper's tables and supplementary files (Rummagene). Names were converted to human gene symbols, whatever the organism studied; row order is not kept.

Column: pcbi.1005633.s013.xlsx-Table_S11-Unnamed_1095
Caption: influenza symptoms, as shown in Fig 3 and S2 Fig. There were 10 sDNBs (**S11 Table**)  sDNB and early-warning signals based on the other threshold.(XLSX)  Click here for additional data file
Genes (5): SOX10, RUNDC3A, PRDX3, MTMR6, TTC39A

Column: pcbi.1005633.s013.xlsx-Table_S11-Unnamed_1096
Caption: influenza symptoms, as shown in Fig 3 and S2 Fig. There were 10 sDNBs (**S11 Table**)  sDNB and early-warning signals based on the other threshold.(XLSX)  Click here for additional data file
Genes (5): SLC27A2, SLC68A1, AGFG1, BRD7, CTBS

Column: pcbi.1005633.s013.xlsx-Table_S11-Unnamed_1097
Caption: influenza symptoms, as shown in Fig 3 and S2 Fig. There were 10 sDNBs (**S11 Table**)  sDNB and early-warning signals based on the other threshold.(XLSX)  Click here for additional data file
Genes (5): TMED9, CHRNA3, GRTP1, SKP1, ZNF276

Column: pcbi.1005633.s013.xlsx-Table_S11-Unnamed_1098
Caption: influenza symptoms, as shown in Fig 3 and S2 Fig. There were 10 sDNBs (**S11 Table**)  sDNB and early-warning signals based on the other threshold.(XLSX)  Click here for additional data file
Genes (5): TMA16, MFAP4, CACNG5, ZFR, STX10

Column: pcbi.1005633.s013.xlsx-Table_S11-Unnamed_1099
Caption: influenza symptoms, as shown in Fig 3 and S2 Fig. There were 10 sDNBs (**S11 Table**)  sDNB and early-warning signals based on the other threshold.(XLSX)  Click here for additional data file
Genes (5): USPL1, FCAR, USP1, LCP1, MSH2

Column: pcbi.1005633.s013.xlsx-Table_S11-Unnamed_1100
Caption: influenza symptoms, as shown in Fig 3 and S2 Fig. There were 10 sDNBs (**S11 Table**)  sDNB and early-warning signals based on the other threshold.(XLSX)  Click here for additional data file
Genes (5): LYPLA1, USP33, GALR3, SAMSN1, PCGF2

Column: pcbi.1005633.s013.xlsx-Table_S11-Unnamed_1101
Caption: influenza symptoms, as shown in Fig 3 and S2 Fig. There were 10 sDNBs (**S11 Table**)  sDNB and early-warning signals based on the other threshold.(XLSX)  Click here for additional data file
Genes (5): DPYSL2, DDX1, RCAN1, ZC2HC1A, TMEM33

Column: pcbi.1005633.s013.xlsx-Table_S11-Unnamed_1102
Caption: influenza symptoms, as shown in Fig 3 and S2 Fig. There were 10 sDNBs (**S11 Table**)  sDNB and early-warning signals based on the other threshold.(XLSX)  Click here for additional data file
Genes (5): RRH, TIMM17B, NAE1, CPM, BCL6

Column: pcbi.1005633.s013.xlsx-Table_S11-Unnamed_1103
Caption: influenza symptoms, as shown in Fig 3 and S2 Fig. There were 10 sDNBs (**S11 Table**)  sDNB and early-warning signals based on the other threshold.(XLSX)  Click here for additional data file
Genes (5): HSP90B1, FOXA2, TNKS2, MAT2B, COPS5

Column: pcbi.1005633.s013.xlsx-Table_S11-Unnamed_1104
Caption: influenza symptoms, as shown in Fig 3 and S2 Fig. There were 10 sDNBs (**S11 Table**)  sDNB and early-warning signals based on the other threshold.(XLSX)  Click here for additional data file
Genes (5): SPATS2L, CLMN, SP140L, SRGAP3, APC

Column: pcbi.1005633.s013.xlsx-Table_S11-Unnamed_1105
Caption: influenza symptoms, as shown in Fig 3 and S2 Fig. There were 10 sDNBs (**S11 Table**)  sDNB and early-warning signals based on the other threshold.(XLSX)  Click here for additional data file
Genes (5): GAS1, EEF1A2, EGLN1, ERBIN, TCF3

Column: pcbi.1005633.s013.xlsx-Table_S11-Unnamed_1106
Caption: influenza symptoms, as shown in Fig 3 and S2 Fig. There were 10 sDNBs (**S11 Table**)  sDNB and early-warning signals based on the other threshold.(XLSX)  Click here for additional data file
Genes (5): LAMC2, MRPS14, RHOT1, TBCA, AHSA1

Column: pcbi.1005633.s013.xlsx-Table_S11-Unnamed_1107
Caption: influenza symptoms, as shown in Fig 3 and S2 Fig. There were 10 sDNBs (**S11 Table**)  sDNB and early-warning signals based on the other threshold.(XLSX)  Click here for additional data file
Genes (5): FMO3, ARHGEF28, YIPF5, B4GALT4, HEBP1

Column: pcbi.1005633.s013.xlsx-Table_S11-Unnamed_1108
Caption: influenza symptoms, as shown in Fig 3 and S2 Fig. There were 10 sDNBs (**S11 Table**)  sDNB and early-warning signals based on the other threshold.(XLSX)  Click here for additional data file
Genes (5): SPTLC1, PDCD10, CLK3, SLC68A1, ZNF460

Column: pcbi.1005633.s013.xlsx-Table_S11-Unnamed_1109
Caption: influenza symptoms, as shown in Fig 3 and S2 Fig. There were 10 sDNBs (**S11 Table**)  sDNB and early-warning signals based on the other threshold.(XLSX)  Click here for additional data file
Genes (5): PCDH17, PSMC3, ALCAM, EGLN1, COA7

Column: pcbi.1005633.s013.xlsx-Table_S11-Unnamed_1110
Caption: influenza symptoms, as shown in Fig 3 and S2 Fig. There were 10 sDNBs (**S11 Table**)  sDNB and early-warning signals based on the other threshold.(XLSX)  Click here for additional data file
Genes (5): CEP15, KLF9, SLC45A2, VCAN, AKAP11

Column: pcbi.1005633.s013.xlsx-Table_S11-Unnamed_1111
Caption: influenza symptoms, as shown in Fig 3 and S2 Fig. There were 10 sDNBs (**S11 Table**)  sDNB and early-warning signals based on the other threshold.(XLSX)  Click here for additional data file
Genes (5): KRT1, RPRD1A, WDR25, MCTS1, CHL1

Column: pcbi.1005633.s013.xlsx-Table_S11-Unnamed_1112
Caption: influenza symptoms, as shown in Fig 3 and S2 Fig. There were 10 sDNBs (**S11 Table**)  sDNB and early-warning signals based on the other threshold.(XLSX)  Click here for additional data file
Genes (5): HIRA, CHST7, ABCA7, RPP25, ZNF200

Column: pcbi.1005633.s007.xlsx-Table_S5-Table_S5_the_genes_of_sDNB_repeated_emergence_in_at_least_80_samples_for_LUAD
Caption: eight (80%) sDNBs were regarded to be related to the cancer metastasis of LUAD (**S5 Table**)  The genes of sDNB repeated emergence in at least 80% samples for LUAD.(XLSX)  Click here for additional data file
Genes (32): KIF23, XRCC2, TUBB3, KIF14, IQGAP3, FOXM1, CENPF, CBLC, ZIC2, EXO1, TFG, WNT3, EFNA3, PRAME, CCT3, EIF2AK1, CHRNA5, PLEK2, SRPK1, GJB2, HDGF, SPAG5, INTS8, ANLN, PYCR1, ASPM, ZYG11A, TOP2A, SACK1A, ARHGEF39, CDC25C, SAPCD2
